Paper: PMC10363146 (part 24 of 27)
Source: Rummagene, which extracts columns of genes from supplementary tables. Genes are given as human symbols even where the study used another organism, and not in the table's order.

Column: 41598_2023_38681_MOESM1_ESM.pdf-487-DKK_3_00
Caption: statistically significant increase of Myc in normal compared to tumour tissue (Supplementary file, Fig. **S1**)  Supplementary Information
Genes (26): ACTB AOC3 CAPZA1 CD2 CDC27 CEP85L CLIC2 CRHR1 CXCR1 DGKD GMIP HLA-DPB1 HLA-E INPP5D MYO1G NFYA OAS3 PRAM1 RAI14 RAPH1 SPTA1 TRH UGDH UPP1 YWHAZ ZNF800

Column: 41598_2023_38681_MOESM1_ESM.pdf-487-CENPA
Caption: statistically significant increase of Myc in normal compared to tumour tissue (Supplementary file, Fig. **S1**)  Supplementary Information
Genes (25): AREG ARL13B C16orf54 CDC42SE2 CHD4 DDHD1 EBF1 FAP GLIPR2 IER3 IL21R IRAK2 ITGA5 KLF5 MAP4K1 MOXD1 NOTCH2 OR52E4 PIF1 RTKN2 SCUBE2 SPECC1 TTC24 TTC39A WEE1

Column: 41598_2023_38681_MOESM1_ESM.pdf-487-DOCK11
Caption: statistically significant increase of Myc in normal compared to tumour tissue (Supplementary file, Fig. **S1**)  Supplementary Information
Genes (26): ADGRG5 APBB1IP ASCC3 CCR2 CDK17 CLC CLDN9 CTHRC1 CUX2 ELF4 GGTA1 GLI2 GPSM3 GRK3 HOPX IL9R ITGAL MS4A2 POU4F2 PRRC2C SIGLEC1 STAT1 TKT TPSAB1 TUBB6 WAS

Column: 41598_2023_38681_MOESM1_ESM.pdf-487-CCNB2
Caption: statistically significant increase of Myc in normal compared to tumour tissue (Supplementary file, Fig. **S1**)  Supplementary Information
Genes (27): ABHD5 ABI3BP C1QC CADM3 CD38 DMP1 DNAJB11 FILIP1L FNDC1 FPR2 FYTTD1 GAB2 HDX IL2RG LYN MEIS3 NIBAN1 NIFK PCDHB14 PRAMEF20 RAB42 SCN1B SDK1 SIGLEC10 SLC8A3 TFPI2 ZNF80

Column: 41598_2023_38681_MOESM1_ESM.pdf-488-LOC100130331
Caption: statistically significant increase of Myc in normal compared to tumour tissue (Supplementary file, Fig. **S1**)  Supplementary Information
Genes (25): ADGRB2 BTN3A2 C2CD4B CCR7 CD200 CLEC4D CSF1R CSRP3 ELAPOR1 GRK6 HLA-DPA1 KLHL25 LRRN1 MTCL3 NELL2 NUFIP2 PAPLN PGA4 PIK3CD PLA2G7 SIGLECL1 SLC46A2 SLC7A11 SNCB UTP14A

Column: 41598_2023_38681_MOESM1_ESM.pdf-488-NFKB1
Caption: statistically significant increase of Myc in normal compared to tumour tissue (Supplementary file, Fig. **S1**)  Supplementary Information
Genes (25): ANGPTL7 BCL6 C3AR1 C5orf58 CASP8 CCDC146 CD177 CDCA7 CITED1 CLEC2B DDX60L DENND6A FKBP11 FUT8 HYOU1 IL33 ITPRIPL1 LOXL3 NCF1 PDCD1 RFLNB SELP SMC6 TINF2 TLE1

Column: 41598_2023_38681_MOESM1_ESM.pdf-488-GMEB1
Caption: statistically significant increase of Myc in normal compared to tumour tissue (Supplementary file, Fig. **S1**)  Supplementary Information
Genes (25): ABCA9 AP4E1 CD1D CD27 CXCL6 CYP19A1 EPOP EXT1 FAM181A FCHO1 FMO3 GPR176 JMJD1C KIAA1210 MELK MTA2 NLGN4X NLRC4 PLD2 SH3GL1 TAP1 TBC1D2B TGFB2 ZNF217 ZNF469

Column: 41598_2023_38681_MOESM1_ESM.pdf-488-C2orf18
Caption: statistically significant increase of Myc in normal compared to tumour tissue (Supplementary file, Fig. **S1**)  Supplementary Information
Genes (24): A2M BTN2A2 CASP5 CBL CFB EZH2 FCER1A GABPB1 GRXCR1 KBTBD8 LOXL1 LPAR4 MED6 MEGF11 NCEH1 NR2F1 PMEPA1 PSG1 RGL4 SEMA4B ST8SIA1 SWAP70 TARM1 ZNF410

Column: 41598_2023_38681_MOESM1_ESM.pdf-488-RASSF3
Caption: statistically significant increase of Myc in normal compared to tumour tissue (Supplementary file, Fig. **S1**)  Supplementary Information
Genes (25): ATP11C CASP3 CCDC184 CEACAM8 CHD1 CSF2RA CXCL10 CXCR3 GLT8D2 GUCY2F HTR2B LRRC8B ODF2 OLFML1 PAX5 SIPA1L2 SOWAHC TAS2R9 TES TRPC3 UGGT1 VASP ZFP69B ZNF101 ZNF749

Column: 41598_2023_38681_MOESM1_ESM.pdf-488-DUSP22
Caption: statistically significant increase of Myc in normal compared to tumour tissue (Supplementary file, Fig. **S1**)  Supplementary Information
Genes (23): ACTN1 APAF1 CD37 CD5L EFEMP1 FCRL3 FGFBP2 GDF11 GZMM HNRNPF HYCC1 IFNL2 KCMF1 KCNF1 LST1 LTB MAP3K5 MED17 MFAP4 MS4A4A OR10A3 UNC5CL ZNF595

Column: 41598_2023_38681_MOESM1_ESM.pdf-488-RLTPR
Caption: statistically significant increase of Myc in normal compared to tumour tissue (Supplementary file, Fig. **S1**)  Supplementary Information
Genes (26): ANTXR2 B4GALT1 BCL10 BYSL C1QTNF1 CCR4 CSF2 CTSZ DEPDC1 FILIP1 HIVEP2 KRTAP13-4 LILRA1 LILRA2 LRRC8E MRC2 NIN NKAIN4 PCDHB10 PCDHGB2 PDGFRL RNF138 SLC24A4 TAGLN2 TLR7 TNFRSF10D

Column: 41598_2023_38681_MOESM1_ESM.pdf-488-S100A12
Caption: statistically significant increase of Myc in normal compared to tumour tissue (Supplementary file, Fig. **S1**)  Supplementary Information
Genes (26): C1QL2 CCN4 CDC42EP4 CFAP47 CYBC1 DERL1 DOK2 EIF2AK3 KIF2A LATS2 MIDN MORF4L2 NKX6-3 NLRC5 NUDT10 PBRM1 PDLIM5 PHACTR2 PNRC1 PTCH2 PTPN12 RIPK2 SH2D2A SLC37A2 TWIST2 ZNF267

Column: 41598_2023_38681_MOESM1_ESM.pdf-488-CNTLN
Caption: statistically significant increase of Myc in normal compared to tumour tissue (Supplementary file, Fig. **S1**)  Supplementary Information
Genes (24): ALMS1 APOBR BUB1 C10orf105 CAP2 CLEC10A DLGAP4 FSHR GPR15 GPR3 LDLR MAP1LC3C MOBP OR52D1 PABPC1 PTPN2 RNF217 SCGN SLA STATH TMC8 TNXB VASH2 ZEB2

Column: 41598_2023_38681_MOESM1_ESM.pdf-488-CALD1
Caption: statistically significant increase of Myc in normal compared to tumour tissue (Supplementary file, Fig. **S1**)  Supplementary Information
Genes (27): BLM C1RL CD72 CHORDC1 DOCK10 FKBP14 GTF2E2 IFITM3 IFNAR2 IGSF6 MAP1LC3B MAP4K4 MEI1 NCF4 NCR3 P2RY8 PLEKHA4 PRG3 RBP1 RHOG SH3PXD2A SIDT1 SLCO5A1 SRP72 TTYH2 XBP1 ZNF683

Column: 41598_2023_38681_MOESM1_ESM.pdf-488-UBASH3A
Caption: statistically significant increase of Myc in normal compared to tumour tissue (Supplementary file, Fig. **S1**)  Supplementary Information
Genes (26): ADAMTSL4 AKNA ARAP2 B2M C1QA CCL19 CCR6 CD300A CDON DNAJC5B FEZ1 FLNA IL11 KCNA3 LAMP5 MID1 MIXL1 MKI67 MMP17 MYLK PIK3R6 PLB1 SLC25A25 TUBA1B UNC13D ZNF35

Column: 41598_2023_38681_MOESM1_ESM.pdf-489-NCK1
Caption: statistically significant increase of Myc in normal compared to tumour tissue (Supplementary file, Fig. **S1**)  Supplementary Information
Genes (26): BCL11A CCL20 CD80 CHI3L2 CHODL CLSPN COL6A2 DIAPH2 FCHSD2 FHL1 FNBP1 GCSAML HIF1A IDO1 IER5 IWS1 MAP3K20 NECAP2 NSG1 SERPINA3 SH3BP1 SLC38A8 TNFRSF10A TNFRSF13B TRIM16 UBE2H

Column: 41598_2023_38681_MOESM1_ESM.pdf-489-RAB20
Caption: statistically significant increase of Myc in normal compared to tumour tissue (Supplementary file, Fig. **S1**)  Supplementary Information
Genes (26): ADGRG1 CCDC9 CD19 CLSTN2 GPR142 GPR18 HNRNPAB HS3ST1 IGDCC4 IL4 KCNA2 KIF3C PCDH17 PLCXD2 PPARD PROK2 PTGER2 RANBP17 RELL1 RTN1 SCG2 SLIT1 ST3GAL2 SYT16 TBX20 ZDHHC18

Column: 41598_2023_38681_MOESM1_ESM.pdf-489-C2
Caption: statistically significant increase of Myc in normal compared to tumour tissue (Supplementary file, Fig. **S1**)  Supplementary Information
Genes (25): CD101 CXCL1 CYTH4 DCBLD2 DOK3 FOXG1 HAUS2 HSP90AB1 INSL6 ITGA1 LRRK1 LTBP2 NFIX NPC1 PGLYRP1 PNMA2 PPP3R1 RAB31 RFPL4A RUMY4 SEZ6L TAF5L TBXAS1 TLR9 UNC5A

Column: 41598_2023_38681_MOESM1_ESM.pdf-489-CDCA2
Caption: statistically significant increase of Myc in normal compared to tumour tissue (Supplementary file, Fig. **S1**)  Supplementary Information
Genes (24): ATF7 BCL9 BZW1 CDC6 CHRD CILP2 CNKSR2 CXCR5 EBI3 ERAP1 ETV3 EVI5 IMPDH2 KIAA0930 PDCD1LG2 PI15 R3HDM4 SDC4 SH3GLB1 TIFAB TRIM62 UCP1 WTAP ZBP1

Column: 41598_2023_38681_MOESM1_ESM.pdf-489-EPC2
Caption: statistically significant increase of Myc in normal compared to tumour tissue (Supplementary file, Fig. **S1**)  Supplementary Information
Genes (23): ARMC3 E2F2 GNB1 IQGAP3 ITPRIP KCNH8 KCNK6 KRTAP1-5 LYPD1 MFAP2 NDC80 OTOP3 PABPC3 PDE4D PRKCH PSME4 RALGDS SLC1A7 SPAG1 SPI1 TAP2 TRA2B ZBTB32

Column: 41598_2023_38681_MOESM1_ESM.pdf-489-MICB
Caption: statistically significant increase of Myc in normal compared to tumour tissue (Supplementary file, Fig. **S1**)  Supplementary Information
Genes (26): ACTR2 BRCA1 CFAP54 CNTFR CSNK1A1 DLX4 EFHD2 EGR1 ENDOD1 FAM171B FOLR2 KCNQ3 KMT2E LRRC4C NCOA3 NME8 PLIN3 PPP4R1 PSD3 PSTPIP1 RAB33A RBBP6 RPGRIP1 S100A8 STK38L TUBB3

Column: 41598_2023_38681_MOESM1_ESM.pdf-489-MAP3K12
Caption: statistically significant increase of Myc in normal compared to tumour tissue (Supplementary file, Fig. **S1**)  Supplementary Information
Genes (25): ADH1A ANKRD44 C20orf141 CAPN11 CCND2 COL14A1 DTL EOGT GRK5 HDC IL17RA IL18R1 ISLR2 LCK MUC12 PPIG RPL12 RUMY2 SLC49A4 TBX5 TLE4 TMEM185B TRPA1 VWCE ZAP70

Column: 41598_2023_38681_MOESM1_ESM.pdf-489-C7
Caption: statistically significant increase of Myc in normal compared to tumour tissue (Supplementary file, Fig. **S1**)  Supplementary Information
Genes (26): ARHGAP45 ARHGAP9 CCL4 CMTM2 DEF6 DEFB103B DGKH FBXW7 GKN1 HPR INTS8 LPXN NNMT OSBPL10 PAQR4 PLXDC1 PROCR RASD2 RASGRP4 RGS19 RGS22 RSU1 S1PR4 SLC7A2 SPATA12 TEX19

Column: 41598_2023_38681_MOESM1_ESM.pdf-489-RNF182
Caption: statistically significant increase of Myc in normal compared to tumour tissue (Supplementary file, Fig. **S1**)  Supplementary Information
Genes (26): ATP2B1 BLK BMP2K C1QTNF6 CASP1 CCIN CEP112 CH25H CIITA EMP3 EXTL1 HRCT1 IGLON5 KEL MUC7 NRAS NT5DC3 NUP58 PER2 PLK2 RUBCN SDC3 SEMA4C SH3RF3 TRANK1 ZPBP2

Column: 41598_2023_38681_MOESM1_ESM.pdf-489-PTGDR
Caption: statistically significant increase of Myc in normal compared to tumour tissue (Supplementary file, Fig. **S1**)  Supplementary Information
Genes (26): ALOX5 APOBEC3G ARRB2 BCAT1 BTBD19 CSNK1G3 CYLD DTNA ELAVL4 GPR37 HR IKZF4 JCHAIN LETM2 MNT MPIG6B NEIL3 PIP4K2A PLEKHG2 QTMAN RBFOX2 SPAG11A SSC5D STYX SVIL TTC39C

Column: 41598_2023_38681_MOESM1_ESM.pdf-489-LEF1
Caption: statistically significant increase of Myc in normal compared to tumour tissue (Supplementary file, Fig. **S1**)  Supplementary Information
Genes (26): ADRA2A BRPF1 CASS4 CCL11 CYSLTR1 DENND4A FLRT2 KCTD11 LRRC32 LYVE1 MACF1 MTF1 NEXN OSCAR PITPNM1 PSG9 RASAL3 SLC10A6 SLC16A6 TIAM1 TNFAIP2 TRPM2 TRPV2 UBTFL1 ZNF532 ZNF878

Column: 41598_2023_38681_MOESM1_ESM.pdf-490-ITGA9
Caption: statistically significant increase of Myc in normal compared to tumour tissue (Supplementary file, Fig. **S1**)  Supplementary Information
Genes (26): ADCY3 ADGRA2 BCAR1 CHST7 FBLL1 FOSL2 GINS4 GMPS ITGAV ITGB8 KIAA0408 KLF8 LAIR2 MAP1A NUP160 PABPC4 PCDH19 PCDHB6 PRND RAB9B RGS14 SGCD SHOC2 SPON1 TLR1 TRIM9

Column: 41598_2023_38681_MOESM1_ESM.pdf-490-DLGAP5
Caption: statistically significant increase of Myc in normal compared to tumour tissue (Supplementary file, Fig. **S1**)  Supplementary Information
Genes (26): ADAM28 CD276 COLEC10 DCAF12 DGKG HBM HEYL HHIPL1 HNRNPA1L2 IL37 MAS1L NAV1 NFE2L2 PDGFRB PHF20L1 POLR2D PUS3 ROCK1 SAA1 SPRY4 TEX10 TMEM121B TMEM43 TNKS2 TRAF3IP3 UBE2D1

Column: 41598_2023_38681_MOESM1_ESM.pdf-490-MARCKSL1
Caption: statistically significant increase of Myc in normal compared to tumour tissue (Supplementary file, Fig. **S1**)  Supplementary Information
Genes (26): ADCYAP1 ADIPOQ ARHGAP25 ATF3 BIN2 BMP5 COL8A2 ENC1 FYCO1 IGLL1 KCNB2 KLRG1 LRRC41 MEX3D MMD OR52N4 PLCH1 PLSCR1 PLXDC2 RASSF6 REL RPS2 SERPINB11 TCF12 TMSB10 XCL1

Column: 41598_2023_38681_MOESM1_ESM.pdf-490-MYBPC2
Caption: statistically significant increase of Myc in normal compared to tumour tissue (Supplementary file, Fig. **S1**)  Supplementary Information
Genes (26): ADRB3 AKAP13 ALPK3 CD244 CDC20 CDC37L1 CXCL9 DCX DONSON DPEP2 FAM135A FERMT2 HHIP KIF2C KIF5A KIFC1 LGALS9 PIK3AP1 PLD4 PRR7 RBM12 RRM2 SLC41A2 TASOR2 TICRR UBD

Column: 41598_2023_38681_MOESM1_ESM.pdf-490-MYBL2
Caption: statistically significant increase of Myc in normal compared to tumour tissue (Supplementary file, Fig. **S1**)  Supplementary Information
Genes (25): BTN3A3 CBFA2T3 CXCL16 DPY19L1 ESYT1 FASLG FBLN7 FUT7 GFOD1 GRIA1 HOOK3 HS3ST2 IL1A IL31RA KRT24 LAYN LYST MYRF PLAAT5 PLBD2 POLR3C SOBP TEX11 TMEM179 ZNF609

Column: 41598_2023_38681_MOESM1_ESM.pdf-490-HMCN1
Caption: statistically significant increase of Myc in normal compared to tumour tissue (Supplementary file, Fig. **S1**)  Supplementary Information
Genes (26): ARHGAP10 ARHGAP20 CALHM6 COL21A1 CYRIB EDNRB EPSTI1 FEM1B FOXF2 GNL2 HK2 HUS1B IGFN1 IZUMO1R KCTD4 PML PTGER4 PTPN7 PTPRCAP RAB35 RNF125 RPL10 SOCS1 TENT5A TSPAN18 ZNF597

Column: 41598_2023_38681_MOESM1_ESM.pdf-490-CCDC102B
Caption: statistically significant increase of Myc in normal compared to tumour tissue (Supplementary file, Fig. **S1**)  Supplementary Information
Genes (26): ACHE ADAM9 AMMECR1L B3GALNT2 BAZ1B C11orf21 CLDN1 CXCL13 DNAJC2 FBLIM1 FOXO3B GAL3ST4 HNRNPA0 JUND MMP10 NKX2-2 NMI OSGIN2 PGM3 RAB30 RGMA RIN1 RXRG SORBS2 XPO1 ZNF644

Column: 41598_2023_38681_MOESM1_ESM.pdf-490-RASSF1
Caption: statistically significant increase of Myc in normal compared to tumour tissue (Supplementary file, Fig. **S1**)  Supplementary Information
Genes (26): ADAM17 ADORA3 ANKFN1 CD99 CDR2 CENPF COMP DERL3 EIF5B GLIS3 GTPBP4 KIF4A LOXL2 MAPKAPK2 NEGR1 PITPNB PURB R3HDM1 RSPH4A STAT6 TMCC1 TNIP2 VSIG1 VSIR XCL2 ZNF487

Column: 41598_2023_38681_MOESM1_ESM.pdf-490-ODZ3
Caption: statistically significant increase of Myc in normal compared to tumour tissue (Supplementary file, Fig. **S1**)  Supplementary Information
Genes (25): ACTL8 ATP10D CD79A GPR132 IL32 ISG20L2 KIF14 LECT2 LGALS9B MCUB MET MYB NBEA NOL8 PAK1IP1 PLCB4 RAPGEF5 RNF41 SGMS2 SHISA5 SMOC1 SYCP3 TEP1 TPM1 VIPR2

Column: 41598_2023_38681_MOESM1_ESM.pdf-490-FCGR3B
Caption: statistically significant increase of Myc in normal compared to tumour tissue (Supplementary file, Fig. **S1**)  Supplementary Information
Genes (26): ACTN3 BTBD10 CACNA1G CEP128 CFAP184 CLEC12B FAS FHIP1B LGALS12 LIMK1 LYG1 MAN2B1 POTEE PSTPIP2 RGS9 ROPN1L RTP5 SHROOM2 SLC35C1 SOX21 STAT2 SYTL1 TNIK TRAF4 TRARG1 ZCCHC24

Column: 41598_2023_38681_MOESM1_ESM.pdf-490-C14orf174
Caption: statistically significant increase of Myc in normal compared to tumour tissue (Supplementary file, Fig. **S1**)  Supplementary Information
Genes (26): AZIN1 CRLF1 ERI1 GALNT7 GNB4 HVCN1 KRT18 LIPN LONRF1 MAGED4B MOB3A MPO PCDHB13 PLGLB2 PREX1 SETX SLC18A2 SMURF1 SOAT1 SP110 TBC1D10C TMEM273 TOPBP1 TRERF1 TRIM40 UHRF1

Column: 41598_2023_38681_MOESM1_ESM.pdf-491-ZDHHC5
Caption: statistically significant increase of Myc in normal compared to tumour tissue (Supplementary file, Fig. **S1**)  Supplementary Information
Genes (26): AFG2A CAMK2D CCDC97 CDC42EP3 CEBPD FAM110B FAM9B FBXO41 GPR4 IL15RA KIF7 MEF2C NRBP1 NXPE3 PCED1B PSD2 PSG7 REV3L ROR1 S1PR3 SEMG2 TNFAIP8 TRIM32 WDR26 YPEL2 ZNF423

Column: 41598_2023_38681_MOESM1_ESM.pdf-491-GM2A
Caption: statistically significant increase of Myc in normal compared to tumour tissue (Supplementary file, Fig. **S1**)  Supplementary Information
Genes (26): AKIRIN1 APOL4 ASPN CHST15 CYP2C9 EIF2S1 FRMD5 HSPH1 INPP1 ITGA11 KCNT2 MID2 MIS18BP1 NEU1 PCDHB2 PLEKHA1 PPP1R1B SETD7 SEZ6L2 SLCO1C1 SMNDC1 SRPX TECTB TIMD4 TNFRSF17 YTHDF1

Column: 41598_2023_38681_MOESM1_ESM.pdf-491-GCNT1
Caption: statistically significant increase of Myc in normal compared to tumour tissue (Supplementary file, Fig. **S1**)  Supplementary Information
Genes (26): ACAP2 ARHGAP26 CRK CSNK1G1 EDN1 HJURP HSD17B6 HTR2A ICAM3 KIAA0040 KRT17 LHX5 MDK MMP23B OAS2 OSBPL11 OTULIN PDE5A PLEKHA2 PRDM8 REPS1 SETBP1 SYTL5 TTC29 XRCC5 YWHAB

Column: 41598_2023_38681_MOESM1_ESM.pdf-491-ZNF367
Caption: statistically significant increase of Myc in normal compared to tumour tissue (Supplementary file, Fig. **S1**)  Supplementary Information
Genes (26): AIM2 BCL11B BMPR2 CDK12 COL12A1 CRY1 CRYAB DDIAS DIP2B DNAJA1 ENOX2 FAM111B GABRA1 GNAI2 HLA-B HSPA6 P2RY13 PEAK1 PTN PTPRK REEP1 RIMKLB TMEM163 TPRG1 TYMP WDR75

Column: 41598_2023_38681_MOESM1_ESM.pdf-491-SDS
Caption: statistically significant increase of Myc in normal compared to tumour tissue (Supplementary file, Fig. **S1**)  Supplementary Information
Genes (27): ACAN ADAP2 AKAP5 ARG1 ASPM CCDC88B CHPF2 DNALI1 EPB41 FAM78A HSD3B1 KIF20A LAMC3 MAP1LC3B2 MMP7 ODC1 PDGFA PLAC8L1 PLPP2 PRKAG3 RBM38 RHOQ RIOK1 SENP1 UCK2 UVRAG WBP1L

Column: 41598_2023_38681_MOESM1_ESM.pdf-491-CYP1B1
Caption: statistically significant increase of Myc in normal compared to tumour tissue (Supplementary file, Fig. **S1**)  Supplementary Information
Genes (26): C4orf50 CA13 CAP1 CARS1 CCNA1 CD226 CFL1 DCHS2 FBLN1 GNLY IL12B MED13L MIOS MKX MYO1D NSRP1 OTOF PCDHB7 SMOX STMN2 SYT12 TFPI TMEM131L UBA6 YWHAH ZRANB3

Column: 41598_2023_38681_MOESM1_ESM.pdf-491-CLDND1
Caption: statistically significant increase of Myc in normal compared to tumour tissue (Supplementary file, Fig. **S1**)  Supplementary Information
Genes (26): ACER3 ARHGEF38 B4GALNT4 BIRC3 C17orf67 CD248 CEP55 DDX60 EID3 FAM110C FOXP1 GARIN3 HLA-F KCNK17 LRRN3 LRRN4 MEGF10 MX2 PAPOLG PMM2 SERTM1 TCN1 TMEM154 TREML4 TWF2 ULBP3

Column: 41598_2023_38681_MOESM1_ESM.pdf-491-RPL31P11
Caption: statistically significant increase of Myc in normal compared to tumour tissue (Supplementary file, Fig. **S1**)  Supplementary Information
Genes (26): ADAM8 ADM AMOTL1 CFAP45 CNGB1 CRACD CRISP3 DYNLT4 HLA-DQA1 HSPB6 INAFM1 JUN LRRC8C MAP3K2 MCHR2 MILR1 PALD1 PHF19 PLIN4 RPS8 SPRED1 STK17A TAF1A TNNI2 ZNF280B ZPR1

Column: 41598_2023_38681_MOESM1_ESM.pdf-491-ERN_1_00
Caption: statistically significant increase of Myc in normal compared to tumour tissue (Supplementary file, Fig. **S1**)  Supplementary Information
Genes (23): ARID4B C7orf57 CIMAP1B CWC22 EPC1 ERF ERICH3 FXYD5 HROB IL23A NIPAL4 OPRK1 PDZD4 PIGR PLP1 POLR1E RBBP8 RIT2 SPAST SRGN TP53 TPX2 UBXN10

Column: 41598_2023_38681_MOESM1_ESM.pdf-491-CD1E
Caption: statistically significant increase of Myc in normal compared to tumour tissue (Supplementary file, Fig. **S1**)  Supplementary Information
Genes (25): ACVR1 ALPK2 BPIFB4 CAMK1D COX6B2 DPYSL4 FOXD4L6 FOXP3 KRT86 LEFTY2 MSH6 MXRA8 MYO3A NAB1 NFE2L3 OGN OR10V1 PLCB2 SH2D5 SIRPA SLFN12L SPP1 STK38 UBXN2A XKR3

Column: 41598_2023_38681_MOESM1_ESM.pdf-491-P2RX7
Caption: statistically significant increase of Myc in normal compared to tumour tissue (Supplementary file, Fig. **S1**)  Supplementary Information
Genes (26): ADAMTS16 AFF4 ANLN ASF1B CAVIN1 CCL24 CLDN3 CORO7 DDX18 DEPTOR EZR FAM180B GAB3 GABRR1 IPMK KCNN4 LBH LTBP4 MEOX1 NFIA NPFFR1 PF4 POU4F3 SP7 VANGL2 WASF1

Column: 41598_2023_38681_MOESM1_ESM.pdf-492-EIF4A3
Caption: statistically significant increase of Myc in normal compared to tumour tissue (Supplementary file, Fig. **S1**)  Supplementary Information
Genes (25): AVEN C6 CITED4 CLEC4E EFEMP2 FOXA1 HBB HBG2 IL6ST IQGAP1 MAGED4 MARCO MPZL1 NONO NPTX2 NRIP1 PHTF2 PRAG1 RTP4 SHANK1 SPOCD1 STMN3 STRIP2 TAF4B TIPE2

Column: 41598_2023_38681_MOESM1_ESM.pdf-492-PACSIN1
Caption: statistically significant increase of Myc in normal compared to tumour tissue (Supplementary file, Fig. **S1**)  Supplementary Information
Genes (23): AXIN2 BACH2 BCHE BTN3A1 CDH23 CLIC1 CPM CYFIP1 DCLRE1B DGKA DYRK1A EPB42 GUCY2D IGFBP6 KRT78 LIPE MYO9B NUAK2 PAM PSMB10 RHEX S1PR5 ZNF430

Column: 41598_2023_38681_MOESM1_ESM.pdf-492-AP1S2
Caption: statistically significant increase of Myc in normal compared to tumour tissue (Supplementary file, Fig. **S1**)  Supplementary Information
Genes (25): APOL2 DAAM1 DPYSL3 FGF13 GATC GPR143 HBA1 IFT57 IRF2BP2 JMJD6 MYOF NOCT NPTXR OXTR P3H3 PCDHGB7 PELI1 PPP1R3B PRSS21 RECQL RNF19B SPINDOC SYNPO2 ZDHHC20 ZNF165

Column: 41598_2023_38681_MOESM1_ESM.pdf-492-NIP7
Caption: statistically significant increase of Myc in normal compared to tumour tissue (Supplementary file, Fig. **S1**)  Supplementary Information
Genes (23): ARIH1 ARL4A CD79B DNAJA4 DNAJC3 EDA2R EMID1 ENTHD1 HBA2 HBG1 HYDIN IKBKE KIR3DL1 LRRC42 OPN3 PMP22 RPGR SEMA6B SLC1A4 TMEM236 TMSB15B VPREB3 YAP1

Column: 41598_2023_38681_MOESM1_ESM.pdf-492-C12orf45
Caption: statistically significant increase of Myc in normal compared to tumour tissue (Supplementary file, Fig. **S1**)  Supplementary Information
Genes (23): AGO4 ATG12 CBLB CD70 DAW1 ECM2 FEV IFITM2 IKZF2 JOSD1 KCNK10 NUP188 PAMR1 PRC1 RGS20 RPL7 SLC39A1 SULF1 SULF2 TTPAL UBQLN2 UGT2B15 ZNF608

Column: 41598_2023_38681_MOESM1_ESM.pdf-492-TSPYL6
Caption: statistically significant increase of Myc in normal compared to tumour tissue (Supplementary file, Fig. **S1**)  Supplementary Information
Genes (25): BGN CCT2 CCT4 CDH19 CPT1C EGR4 GPR34 HLA-DMA HSPA1B IL12RB1 ITGA2 JADE3 MLC1 MSRB3 NECTIN2 NTF3 PLSCR3 PPIL4 PRMT2IP PTX3 RADIL RHBDF2 SLAMF9 TAF1D TMEM158

Column: 41598_2023_38681_MOESM1_ESM.pdf-492-LOC399959
Caption: statistically significant increase of Myc in normal compared to tumour tissue (Supplementary file, Fig. **S1**)  Supplementary Information
Genes (25): ADNP2 ARF4 BYSL CCNJ CD1B CFD CHRNA7 DESI2 EIF3H FOXC2 GRIK4 GSC HIC1 IL22RA2 KLHL5 MAPK7 NBPF15 OR10K2 PDLIM7 PKNOX1 PTPN6 RRP12 SKI TGIF1 TRPV5

Column: 41598_2023_38681_MOESM1_ESM.pdf-492-PRICKLE2
Caption: statistically significant increase of Myc in normal compared to tumour tissue (Supplementary file, Fig. **S1**)  Supplementary Information
Genes (23): CMKLR1 DNTTIP2 EHD2 EPHA7 FGD6 HBM KDSR LRCH2 LYPD5 MCMBP MED14 NAP1L1 PKNOX2 PLEKHM1 POGLUT2 RSPO1 SLC24A3 SMAP1 SNTB2 SPRTN STAC3 TGM2 WARS1

Column: 41598_2023_38681_MOESM1_ESM.pdf-492-RAB43
Caption: statistically significant increase of Myc in normal compared to tumour tissue (Supplementary file, Fig. **S1**)  Supplementary Information
Genes (23): ABRACL CDH22 CDHR1 COCH CSNK1E DRC1 ELMO1 GATAD2A GPR87 INHBE KCNQ5 LRRC37A2 MAP3K8 MEIS1 ODAD2 PHEX RAX SHD SINHCAF SLC25A32 TADA2A UBE2I VPREB1

Column: 41598_2023_38681_MOESM1_ESM.pdf-492-SNAI3
Caption: statistically significant increase of Myc in normal compared to tumour tissue (Supplementary file, Fig. **S1**)  Supplementary Information
Genes (23): AHNAK2 ANOS1 ARHGAP23 BBOF1 BIRC7 CLDN14 EDNRA FAM219A FRMD8 GADD45A GAS2L3 GDI2 H6PD IL12RB2 KCNIP2 KPNA3 MARCKS PTRH2 RNASE1 SCN5A THG1L TMEM151A TMIGD2

Column: 41598_2023_38681_MOESM1_ESM.pdf-492-TTC28
Caption: statistically significant increase of Myc in normal compared to tumour tissue (Supplementary file, Fig. **S1**)  Supplementary Information
Genes (23): BTN1A1 CALB2 CASP10 CCR8 CPNE5 GNL3 GRHPR HAVCR2 HTR3A KPNA4 NCAPH P2RY14 PSMB9 RAN RCC1 SAMD4B SLC15A3 SLC17A2 SLC22A16 SOCS6 TMEM130 UCN2 ZSWIM6

Column: 41598_2023_38681_MOESM1_ESM.pdf-493-TRIM35
Caption: statistically significant increase of Myc in normal compared to tumour tissue (Supplementary file, Fig. **S1**)  Supplementary Information
Genes (26): ALDH1A1 ALDH1B1 ANPEP C1QBP DNAJB5 EEF1A2 FAM177A1 GPATCH4 GPHRB GRINA HPN HSPB8 IRAK1 KCNG2 LRP2 MRPL45 MSRA NOB1 RBKS RPL7L1 SLC31A1 SLC47A2 SLC5A10 SPART TIPE1 UBE2R2

Column: 41598_2023_38681_MOESM1_ESM.pdf-493-PRMT5
Caption: statistically significant increase of Myc in normal compared to tumour tissue (Supplementary file, Fig. **S1**)  Supplementary Information
Genes (26): AVEN BAG3 BKGD CCDC169 CES2 EHHADH EIF2S1 EIF4B GTPBP4 HADH KIF1A PPA1 PPP1R15B PSMD11 PSMD2 SDHAF4 SLC22A13 SLC23A1 SLC39A14 SLC47A1 SLC7A9 SPRYD7 TNFRSF10D TOMM20 UTP4 VDAC1

Column: 41598_2023_38681_MOESM1_ESM.pdf-493-DUSP8
Caption: statistically significant increase of Myc in normal compared to tumour tissue (Supplementary file, Fig. **S1**)  Supplementary Information
Genes (26): APBA2 CCR9 CHMP5 DARS2 DYNLL2 ECHDC1 ECHS1 EIF3E F7 ILF2 INHBC LAP3 NOLC1 OPTN PANK1 PELO PGAM1 PGAM4 PRPF18 RPL10A SHMT2 SLC15A4 SLC39A11 ST13 TAF4B ZPR1

Column: 41598_2023_38681_MOESM1_ESM.pdf-493-POLR3D
Caption: statistically significant increase of Myc in normal compared to tumour tissue (Supplementary file, Fig. **S1**)  Supplementary Information
Genes (27): AGXT2 ATIC BHMT2 CCN1 DCAF13 ECI2 EIF3C ETFA EXOSC3 FXR1 GEMIN4 GRPEL1 IARS1 LCN10 MAPK12 MRPL42 MTHFD1 NMD3 PTDSS1 RAD23B SLC26A1 TARS1 TM7SF3 TOR1A TP53RK UMPS VCP

Column: 41598_2023_38681_MOESM1_ESM.pdf-493-MAFG
Caption: statistically significant increase of Myc in normal compared to tumour tissue (Supplementary file, Fig. **S1**)  Supplementary Information
Genes (25): AKR7A3 ASH2L ATP6V1B2 BAG2 CCT7 CHMP1B DPP3 ENPEP GPD1 GPHRA HINT1 INTS13 KLHL12 MAD2L1BP MTFR1 RABGGTB RPS3A RRS1 SLC27A2 SLC28A1 ST13 TIMM8A TRIM32 TUFT1 UGCG

Column: 41598_2023_38681_MOESM1_ESM.pdf-493-HSPA8
Caption: statistically significant increase of Myc in normal compared to tumour tissue (Supplementary file, Fig. **S1**)  Supplementary Information
Genes (27): ACTR6 BTF3 CALM3 COX15 EEF1B2 ETF1 GARNL3 HTATIP2 KPNB1 LACTB2 MAP3K7CL MGST1 MRPL3 MRPS27 NLRP6 PARD3 PGAM5 PLEKHA5 PRDX3 RBP5 RRAGA SLC22A2 STRAP TMEM106A TRAP1 UTP3 WDR43

Column: 41598_2023_38681_MOESM1_ESM.pdf-493-C4orf14
Caption: statistically significant increase of Myc in normal compared to tumour tissue (Supplementary file, Fig. **S1**)  Supplementary Information
Genes (26): ACOT4 ACSF2 ANKS4B BPNT1 COA7 DAP3 DCTN6 DHTKD1 EIF4A1 FARSA GPN1 IFFO2 LONP1 NOCT POLR1E PPA2 PYCR1 RARS1 RMND1 SLC1A1 STAMBP TARS2 TDP2 TKT TMEM14B WDR12

Column: 41598_2023_38681_MOESM1_ESM.pdf-493-CCT5
Caption: statistically significant increase of Myc in normal compared to tumour tissue (Supplementary file, Fig. **S1**)  Supplementary Information
Genes (26): ACVR1 BECN1 CCT3 CRTAP CYB5A EEF2 EIF2A EPS15L1 GHITM GPN3 HSDL2 HSPD1 LRPPRC MAP1B MDH1 NACA NEDD4 NPM1 RPE RPP40 SLC17A1 STOML2 TAF9 TCP1 TFDP2 ZDHHC9

Column: 41598_2023_38681_MOESM1_ESM.pdf-493-PPP2R2A
Caption: statistically significant increase of Myc in normal compared to tumour tissue (Supplementary file, Fig. **S1**)  Supplementary Information
Genes (26): ACY1 ADH5 BPHL CBX4 CCNG1 CDV3 CGREF1 F12 IGBP1 LTAP1 MCCC2 NHERF1 NIPSNAP1 PACC1 PKLR PLK2 PRKAG1 PSMB5 PUM3 RAB5C RTCB SLC16A4 SQSTM1 TMEM144 UTP25 VRK3

Column: 41598_2023_38681_MOESM1_ESM.pdf-493-GALK2
Caption: statistically significant increase of Myc in normal compared to tumour tissue (Supplementary file, Fig. **S1**)  Supplementary Information
Genes (25): ACAT2 ACTG1 AGMAT BCL2L13 BLTP2 DRAM2 EEF1A1 FAH HSP90AB1 IARS2 ILRUN MRFAP1 MRPL44 MRPS30 RABEPK RGL1 RIPK2 SLC13A1 SLC25A32 SLC25A5 SLC35D2 SMG8 SORD TMEM177 ZNF622

Column: 41598_2023_38681_MOESM1_ESM.pdf-493-ARHGDIG
Caption: statistically significant increase of Myc in normal compared to tumour tissue (Supplementary file, Fig. **S1**)  Supplementary Information
Genes (24): AFG3L2 AQP11 BABAM2 CRYL1 DAB2 GDF1 METTL13 MMADHC NGLY1 NOP14 NOX4 PABPC3 PCK2 PEPD RARS2 RNASEH1 RSL1D1 SCO1 SLC25A30 TEX10 TFB2M UBAP1 XYLB YARS2

Column: 41598_2023_38681_MOESM1_ESM.pdf-494-MAPKAP1
Caption: statistically significant increase of Myc in normal compared to tumour tissue (Supplementary file, Fig. **S1**)  Supplementary Information
Genes (24): BEND6 CISH EIF2S3 EXOC6 FGF16 GDF15 GLYATL1 HNRNPH2 HSPA9 KRTAP1-1 LDHB MAPT MRPL46 MRPS23 PBLD PIM1 PPM1D QRSL1 RAB5IF RIPPLY2 SDHC SLC16A1 TKT VDAC2

Column: 41598_2023_38681_MOESM1_ESM.pdf-494-PRPS1
Caption: statistically significant increase of Myc in normal compared to tumour tissue (Supplementary file, Fig. **S1**)  Supplementary Information
Genes (24): ASB3 ATF5 CDC123 DGKG ETNK2 F2 FDPS FOXD3 IPO4 JOSD1 KLHL1 LRRC59 LSAMP MRPL50 NDUFS4 NUAK2 PGM3 RNF152 RPUSD4 SERPINE3 SETD3 VGF VMP1 ZFP36L1

Column: 41598_2023_38681_MOESM1_ESM.pdf-494-PCCB
Caption: statistically significant increase of Myc in normal compared to tumour tissue (Supplementary file, Fig. **S1**)  Supplementary Information
Genes (24): AIFM1 CISD2 CRABP1 DYRK3 ECPAS GMPS GNL3 GRXCR2 IGFN1 ING2 ISM1 KLF6 KLHL33 MMP14 MYPN PI4KA PLD1 PRDM4 RETSAT SAAL1 SCFD2 SEMA5A TRMT10C YRDC

Column: 41598_2023_38681_MOESM1_ESM.pdf-494-PSMD10
Caption: statistically significant increase of Myc in normal compared to tumour tissue (Supplementary file, Fig. **S1**)  Supplementary Information
Genes (21): ABCB7 C6orf120 CARD6 CLSTN3 DNAJC12 GPR135 HAUS6 KRTAP12-1 MACIR MELTF MPZL1 NAMPT NDUFS2 PCDHA4 PIM3 RAG2 RMDN1 RND3 SLC16A10 XPR1 YIPF4

Column: 41598_2023_38681_MOESM1_ESM.pdf-494-ALDH6A1
Caption: statistically significant increase of Myc in normal compared to tumour tissue (Supplementary file, Fig. **S1**)  Supplementary Information
Genes (21): ADM AGTPBP1 AKR7A2 BDKRB2 DNAJC5G GARIN3 GART MARS2 NFIL3 OR10T2 PABPC1 PPAT RPL17 RPL26 RPS12 SOHLH2 SPAG5 TSPYL1 TTC28 UCK2 ZBTB25

Column: 41598_2023_38681_MOESM1_ESM.pdf-494-APOBEC3A
Caption: statistically significant increase of Myc in normal compared to tumour tissue (Supplementary file, Fig. **S1**)  Supplementary Information
Genes (24): ACAT1 ARLN BCL6 BRS3 CEP170 DARS2 DRAXIN EMC2 GNPDA1 IMMT LOXL2 MLX MSANTD3 OR10K2 OR4F21 PATJ PIPOX PRODH2 RAB7A SEMA3E SSTR1 TMEM161B TP53BP2 ZNF697

Column: 41598_2023_38681_MOESM1_ESM.pdf-494-SAMM50
Caption: statistically significant increase of Myc in normal compared to tumour tissue (Supplementary file, Fig. **S1**)  Supplementary Information
Genes (25): AKR1C3 ARHGEF3 CDV3 CMBL DIAPH3 FKBP4 FXR1 HECW1 MEP1B MRPS35 NRAP NUDT5 OR4F5 PIK3C2G PPIF PSMB2 RNF123 RPL3 SENP2 SH2D5 SLC22A25 TGFBI TTC9C UBXN8 WARS2

Column: 41598_2023_38681_MOESM1_ESM.pdf-494-CNTNAP1
Caption: statistically significant increase of Myc in normal compared to tumour tissue (Supplementary file, Fig. **S1**)  Supplementary Information
Genes (21): AARS1 ANXA8L1 ARHGAP28 ATXN10 DPH3 ERICH1 ESD GATD3 HIF1A KHK NSUN3 OAT ODAPH PCTP PRPF18 PTP4A1 RAP2B SLC28A2 SYCP1 TMLHE YBX1
